Paper: PMC5589252
Gene lists read by software from the paper's tables and supplementary files (Rummagene). Names were converted to human gene symbols, whatever the organism studied; row order is not kept.

Column: pone.0184590.s013.xlsx-YAP_TAZ_Targets_Pvalues_FDR_CL-Gene_Symbol
Caption: evaluated the status of YAP1/WWTR1 targets with respect to the subcellular localization of STK4 (**S11 Table**)  List of YAP1/WWTR1 targets that are altered by CL-STK4, LR-STK4 and NL-STK4 expression in all three cell compartments.(XLSX)  Click here for additional data file
Genes (48): ANKRD1, BCL2L1, BIRC5, CCN1, CCN2, CCNA2, CDC25A, CDC6, CDCA5, CDCA8, CENPF, CENPV, ETS1, ETS2, FOSL1, GADD45B, GINS1, KIF14, KIF20B, KIF23, KISS1, KNTC1, MCM3, MCM7, MRE11, MYBL1, MYC, NEXN, NPPB, PAWR, POLA2, POLH, PSMC3IP, PSMG1, RAD18, RRM2, RUVBL2, S1PR1, SGO1, SKP2, SMC3, SNAPC1, SUV39H2, TIMELESS, TK1, TOP2A, TUBB, ZWILCH

Column: pone.0184590.s004.xlsx-S2_Table-gene_name
Caption: list of DE genes identified from CL-STK4, LR-STK4, and NL-STK4 cells are shown in **S2**  List of DE genes in CL-STK4.(XLSX)  Click here for additional data file
Genes (327): ABCC3, ACKR3, ACSL3, ACSL6, ADA2, ADAM12, ADAM28, ADAM33, ADAM7, ADAMTS15, ADAMTSL4, ADD3, ADGRD1, ADGRL2, ADRA2A, AFF3, AGR2, AGT, AHRR, AIDA, ALPK2, AMIGO2, ANKS1B, APOBEC3F, APOF, ARHGAP28, ARHGEF25, ARK2C, ARMCX4, ASCL2, ASPH, ASRGL1, ASS1, ATOH1, AUTS2, AZGP1, BACE2, BEND4, BEX1, BIRC3, BMERB1, BMP7, BNC2, CA13, CA8, CADM2, CAMK1D, CAPN3, CAV2, CAVIN1, CBLN2, CCDC141, CCDC146, CCDC80, CCK, CCL2, CCL20, CD83, CDC42EP3, CDH19, CDH3, CDKN1A, CEP126, CERK, CHRNA2, CHRNA7, CHST2, CIMIP2C, CLEC3B, CNGA1, COL3A1, COL6A2, COX7B2, CPT1C, CSRNP3, CTSO, CUX2, CXCL13, CXXC4, CYP4X1, CYP4Z1, DDC, DDX3Y, DEUP1, DLG2, DMKN, DMRT2, DPP10, DUSP15, DUSP4, EFHD1, EFNB2, EIF1AY, ELL2, ELOVL2, ELOVL5, ELOVL7, ENO2, ENTREP1, ENTREP2, EPHA3, EPHA5, ETV5, ETV7, FAM110B, FAM131B, FAM131C, FAM133A, FBXO2, FCGRT, FEZ1, FKBP5, FLRT1, FLRT2, FOXN4, FXYD5, GABBR1, GALNT14, GBP2, GBP3, GDF15, GJB2, GJB6, GLYATL2, GMNC, GPR153, GRB10, GREB1, GRIN3A, GUCY1A1, HES7, HGFAC, HHEX, HLA-DPA1, HLA-DRA, HMGCS2, HOXD13, HRH3, HS3ST4, ID1, ID4, IFIT1, IFIT2, IGF1, IGFBP3, IL32, IRX2, ITGB4, JAKMIP1, KCND2, KCND3, KDM5D, KIF12, KIF5A, KIRREL1, LCN2, LINGO1, LIX1, LPCAT2, LRRC31, LRRC8C, LRRN1, LYPD6B, MAF, MAGEA1, MAGEA10, MAK, MAP9, MAPK10, MAPT, MAST1, MAT1A, MATN2, MBOAT1, MECOM, MET, MFSD6, MGAT4A, MID1, MIPEP, MMP7, MOXD1, MSI1, MYO1B, MYO7A, NAB1, NCKAP5L, NFASC, NKAIN2, NKAIN3, NLGN4Y, NLRC5, NOVA1, NPBWR1, NPR3, NPTX2, NPTXR, NR2F1, NR3C1, NRXN3, NTNG2, NTS, OLFM2, OPTN, OR5B2, OTULINL, PALM, PAM, PCDH15, PCDH20, PCOLCE, PDE1A, PDE3A, PDGFC, PDZD4, PDZK1IP1, PGBD5, PGLYRP2, PGR, PIGR, PIGZ, PKIA, PLA1A, PLEKHG7, PLOD2, PLPP2, PLXDC2, PMEPA1, PPP4R4, PRLR, PRPH, PRSS22, PSMB8, PSMB9, PTGS2, PTPRB, PTPRK, PTPRR, RAB39A, RAD21L1, RALYL, RAPGEF4, RDH12, RERG, RFX6, RGS1, RGS19, RGS4, RHOU, RIMS3, RIMS4, RNF150, RNF182, RNF212, ROBO1, RPS4Y1, S100P, SAGE1, SAMD4A, SAMD5, SAMD9, SCN2A, SDCBP2, SEMA6D, SERPINB5, SERPINI1, SERTAD4, SFMBT2, SH3PXD2A, SHFL, SIDT1, SLC15A2, SLC26A2, SLC30A3, SLC38A4, SLC45A3, SLFN13, SLFN5, SLITRK6, SNAI2, SPOCK1, SRPX, ST7, ST8SIA4, STAC, STON1, STX1B, SUSD4, SYCP2L, SYNE1, SYNPO, SYT1, SYT4, TEX19, TGFB2, TGM2, THSD7B, TMEFF2, TMEM100, TMEM74B, TNC, TNFRSF14, TNFRSF19, TNIK, TNS4, TRANK1, TRDN, TRIM6, TRPC1, TRPV3, TSPAN2, TSPAN7, TTC9, TUBB4A, UBA7, UGT2B17, UGT2B28, UNC13C, USP9Y, UTY, VCX, VCX3B, VEPH1, VPS37D, XG, ZNF117, ZNF560
